Paper: PMC6986010
Source: Rummagene, which extracts columns of genes from supplementary tables. Genes are given as human symbols even where the study used another organism, and not in the table's order.

Column: 13023_2020_1311_MOESM1_ESM.docx-1-Hearing_loss_related_genes_6
Caption: (NM_004004.5) coding exon (exon 2) and flanking regions as well as the non-coding exon **1**  Additional file 1: Table S1. Phenotype and GJB2-associated genotypes of 1852 Chinese Han deaf patients. Table S2. 139 deafness-related genes sequenced in the targeted panel. Table S3. Function prediction of missense mutations using multiple computational tools. Table S4. Primers used in this study. Figure S1. Ratio plots showing homozygous deletion of STRC in patient D908, D2002 and heterozygous deletion of STRC in patient D1857
Genes (19): HARS2, CLRN1, DIAPH1, SLC33A1, CDH23, MYO3A, EYA4, OTOA, ATP6V1B1, GJB2, MARVELD2, TIMM8A, KCNQ1, PTPRQ, STRC, TSPEAR, SIX1, PHYH, COL4A6

Column: 13023_2020_1311_MOESM1_ESM.docx-2-Gene
Genes (10): GJB2, OTOF, USH2A, SLC26A4, SMPX, EYA1, PCDH15, GJB3, CDH23, MYO15A

Column: 13023_2020_Article_1311.nxml--Gene
Caption: depth of the NGS. Instead, in three probands (D592, C290 and D1028) with mono-allelic c.2**3**  Pathogenic mutations identified by targeted NGS in probands with GJB2 mono-allelic mutationsGJB2GJB3GJB6STRCEYA1MITFPCDH15USH2AMYO15ACDH23OTOFSLC26A4SMPXTIMM8A
Genes (14): OTOF, GJB3, USH2A, MYO15A, CDH23, TIMM8A, EYA1, SMPX, STRC, MITF, SLC26A4, GJB2, PCDH15, GJB6
